Paper: PMC5865154
Gene lists read by software from the paper's tables and supplementary files (Rummagene). Names were converted to human gene symbols, whatever the organism studied; row order is not kept.

Column: 41467_2018_3552_MOESM3_ESM.xlsx-Protein_LFQ_t-test-Gene_names
Caption: Supplementary Data 1
Genes (263): RANBP2 DHX29 ALDH1B1 NDUFS2 MRPS28 UQCRB SUPV3L1 DNAJA3 CLPP PITRM1 ACBD3 ME2 CLPX MCCC1 POLDIP2 CISD1 ACOT9 GCDH TRMT5 MRPL34 EARS2 CYC1 POLG2 GFM1 MRPS26 DHX30 OGDH RPS14 STOML2 MDH2 ALAS1 FKBP4 AKAP1 PRORP OXA1L ABCF2 UQCRC2 RRP15 RBFA DPYSL2 HSP90AB1 MMAB LRRC59 SHC1 HSPD1 NDUFV3 TIMM44 KGD4 PUS1 LDHA COX8A PALLD SUCLG1 NUDT9 LETM1 PYCR1 POLG MRPL40 MRPS7 COQ9 PRDX1 POLRMT PMPCA PNPT1 IARS2 C1QBP NDUFAF4 ATP5F1C FECH ELAC2 CIAPIN1 CLIC1 MTIF2 MRPS23 PMPCB MRPL42 HIBCH MRPL19 DLST NDUFS1 BSG RTN4IP1 NFU1 TRMT2B ECI2 CARS2 NDUFA10 LYRM4 FASTKD3 ABCB7 HADHA IBA57 ILF3 QRSL1 PDHA1 ATP5IF1 AK4 SDHA ANXA1 ACSL3 TRMT10C MRPS31 BCS1L GLS SUCLG2 ALDH18A1 VWA8 PRDX4 BCKDHA ACADVL RARS2 HSD17B10 CANX HSPA5 TWNK MRM3 MRPL46 ACO2 PCCA MRPL43 HSPA9 TUFM COQ5 MRPL48 PHB1 RAI1 HSPE1 ACAD9 RAB11FIP5 GRSF1 MTHFD2 SSBP1 HSDL2 LYRM2 PDHB LARS2 ERAL1 MRPS35 LYRM7 LRPPRC ALDH1L2 MRPL44 LONP1 COX5B SHMT2 CS YARS2 PHB2 DECR1 AFG3L2 MRPL55 NOA1 NME4 YKT6 VARS1 AFF4 KANK2 PTPMT1 HARS2 IDH2 AK3 MFF MRPL12 MGME1 ATPAF1 PTCD3 CHMP2B ECHS1 NDUFAF5 NDUFA6 OXCT1 PUF60 SLC25A40 OCIAD1 MTPAP PDHX FASTKD1 PCCB HINT2 FASN RPS3 OAT TRMT61B NELFE PC DBT TRAP1 ACACA MRPL1 GUF1 DLD MRPL45 FLAD1 MRPS15 NDUFA12 TFB2M ALDH2 HADH ATP5F1A TFAM NNT SLC25A6 MRRF NDUFAF2 MRPL10 CSDE1 PRDX3 UQCC1 GRPEL1 MRPS22 TRMT1 KARS1 CPS1 DUT SND1 ACLY NDUFS6 NFS1 ARGLU1 MMUT TSFM MTHFD1L RAI14 MRPL37 FASTKD2 NDUFV2 MRPS16 PDE12 PTPN11 ACADM ETFA MCCC2 MRPS5 FEN1 SUCLA2 SLC25A5 ACAT1 GSTK1 ATP5PD ISCU ALDH7A1 MRPS9 GTPBP10 WARS2 ACOT2 PDP1 NOL6 PPA2 TRIT1 PPIF FASTKD5 TACO1 CLPB PKM ATP5F1B PDPR MRPS24 CAVIN1 HCFC1 MRPS27 ETFB SNCA AURKAIP1
